Gene lists read by software from the paper's tables and supplementary files (Rummagene). Names were converted to human gene symbols, whatever the organism studied; row order is not kept.

Genes (13): WDR91 PLEKHM1 RILP VPS35 FYCO1 VPS26A SNX6 SNX3 SNX2 SNX1 SNX27 WDR81 SNX5
Column: JCB_202203013_TableS2.xlsx-Sheet1-Unnamed_1
Caption: Mammalian and bacterial expression vectors were constructed using standard protocols and are listed in **Table S2**  lists the expression vectors used in the study  Click here for additional data file

Paper: PMC9531996
